Paper: PMC3083685
Gene lists read by software from the paper's tables and supplementary files (Rummagene). Names were converted to human gene symbols, whatever the organism studied; row order is not kept.

Column: ijms-12-00983.nxml--Gene_Symbol
Caption: regulator of imprinted sites, a cancer-testis antigen gene and a paralog of CTCF [79] (**Table 2**)  Epigenetically up-regulated genes in ovarian cancerOncogene or Proto-OncogenesHRASHMGA2BCL2BCL3BMI1NFKB1(NF-kappa B1)Cancer-Promoting GenesSNCGCTCFL(BORIS)CLDN3Loss of repressive histone methylationsCLDN4Cancer-Associated GenesDNAJC15(MCJ)MALHOXA10TUBB3ARID3B
Genes (12): MAL, BCL2, HOXA10, ARID3B, TUBB3, CLDN4, BMI1, BCL3, SNCG, HMGA2, HRAS, CLDN3
